Paper: PMC4104419
Source: Rummagene, which extracts columns of genes from supplementary tables. Genes are given as human symbols even where the study used another organism, and not in the table's order.

Column: v1.xml-Table_1-Gene
Genes (40): AFF1 ATG5 BANK1 BLK BLTP3A CD40 CLEC16A CRP CSK ELF1 ETS1 HIP1 IFIH1 IKBKE IKZF1 IKZF3 IL10 IRF8 ITGAM JAZF1 LYN NCF2 PRDM1 PRKCB PTPN22 PXK RASGRP3 SH2D1A SLC15A4 STAT4 TLR7 TMEM39A TNFAIP3 TNFSF4 TNIP1 TNXB TREX1 TYK2 UBASH3A XKR6
